Gene lists read by software from the paper's tables and supplementary files (Rummagene). Names were converted to human gene symbols, whatever the organism studied; row order is not kept.

Genes (14): BMP15, CBFB, CDC42BPA, FAF1, GJA5, GREM1, GREM2, GTF2A1, HMGCR, KCNH7, LCORL, NCAPG, SEL1L, STK31
Column: 12863_2020_815_MOESM4_ESM.docx-0-Gene_name
Caption: traits, OCA2 and SLC27A1 genes take part in transmembrane transport process, while IGFBP2 and MC**4**  Additional file 4: Table S2. Go annotation of nearest genes associated with reproduction traits

Genes (13): BMP15, CBFB, CDC42BPA, FAF1, GJA5, GREM1, GREM2, GTF2A1, HMGCR, KCNH7, LCORL, NCAPG, RARRES1
Column: 12863_2020_Article_815.nxml--Nearest_gene
Caption: provided a verification of these genetic makers. For example, Nie et al., showed that rs136871**2**  Summary of 14 SNP markers associated with reproduction traitsHMGCRBMP15RARRES1GREM1GREM2KCNH7CDC42BPAGJA5CBFBNCAPGLCORLFAF121 kb U SEL1LGTF2A1

Genes (13): BOD1L1, CAPN3, FBXL5, FOXO3, IGFBP2, MC4R, NAMPT, OCA2, PNPLA2, POU1F1, SETDB2, SLC27A1, TBC1D1
Column: 12863_2020_815_MOESM3_ESM.docx-0-Gene_name
Caption: experiments have been performed successfully to identify QTLs for economically important traits in chickens [**3**]  Additional file 3: Table S1. Go annotation of nearest genes associated with growth traits or carcass traits

Paper: PMC7001339
